Source: Rummagene, which extracts columns of genes from supplementary tables. Genes are given as human symbols even where the study used another organism, and not in the table's order.

Genes (39): NR1H2, NR3C2, CLOCK, TBX21, KEAP1, IRF3, SP3, NOTCH1, STAT4, MLX, TCF3, RB1, HSF1, GATA2, NR1H3, THRB, TRIM24, NFYA, NFE2L2, TP53, SREBF2, FOXG1, XBP1, IRF1, HNF1A, IRF7, NRIP1, TOB1, SKIL, RELA, RXRA, SMAD2, TBX2, SMAD3, SREBF1, MYC, STAT2, STAT1, SPDEF
Column: v1.xml-Table_2-Transcription_regulator

Paper: PMC4104405
